Gene lists read by software from the paper's tables and supplementary files (Rummagene). Names were converted to human gene symbols, whatever the organism studied; row order is not kept.

Genes (6): NFYA ZNF746 SRP68 PURA KRAS EN1
Column: gkaf886_supplemental_file.pdf-2-Gene

Paper: PMC12449053
